Paper: PMC9046663
Gene lists read by software from the paper's tables and supplementary files (Rummagene). Names were converted to human gene symbols, whatever the organism studied; row order is not kept.

Column: Table_1.XLSX-Sheet1-CDKN1A
Caption: Genes with the score > 2 were considered FRGs (All FRGs were listed in **Supplementary Table 1**)  Seventy ferroptosis-related genes (FRGs) obtained from GeneCards  Click here for additional data file
Genes (68): ACSL1, ACSL3, ACSL4, ACSL5, ACSL6, AIFM2, ALOX15, ATG5, ATG7, ATP5MC3, BAP1, BECN1, BMAL1, CA9, CARS1, CISD1, CP, CS, CYBB, DPP4, ELAVL1, FANCD2, FDFT1, FTH1, FTL, FTMT, GCLC, GCLM, GLS2, GPX4, GSS, HMOX1, HSPA5, HSPB1, LPCAT3, MAP1LC3A, MAP1LC3B, MAP1LC3B2, MAP1LC3C, MT1G, NCOA4, NEDD4, NF2, NFE2L2, PCBP1, PCBP2, PRDX6, PRKAA1, PRNP, PROM2, RPL8, SAT1, SAT2, SESN2, SLC11A2, SLC1A5, SLC39A14, SLC39A8, SLC3A2, SLC40A1, SLC7A11, STEAP3, TF, TFRC, TP53, VDAC2, VDAC3, YAP1
